Gene lists read by software from the paper's tables and supplementary files (Rummagene). Names were converted to human gene symbols, whatever the organism studied; row order is not kept.

Genes (124): SHQ1, CHD1L, NKX2-3, RPAP2, KBTBD6, MST1R, OCIAD1, EXOSC6, PPP4R3A, MAP2K2, APOE, DIS3, ZNF208, TGS1, ASB13, ADAP2, SLX4, CEBPA, PARD6G, SMC4, GAB4, ATIC, EXOSC10, ZNF462, ZNF236, DKC1, DMRT1, TEN1, ACD, SENP7, POT1, ACYP2, UPK3B, PPP1R36, TNPO3, NOC3L, SPOCD1, CDA, PRDM14, EIF3CL, MCM4, WEE1, TENT4B, TK1, NOL11, SAMHD1, SH2B3, MUC8, ZC3HC1, TCL1A, ZSCAN5B, SRSF6, PSMB4, UBE2D2, PEG3, USP7, THRB, BANP, ATRX, TEP1, VIRMA, BRCA1, PARP1, TERF2, PRDM7, RPA1, PSMC3, SMUG1, TRMT1, EXOSC9, PML, SLC16A4, STAG3, MGA, TYMS, MPHOSPH9, UNC80, SMARCC1, MPHOSPH6, KITLG, VIPR2, NFYC, FLI1, PRRC2A, TERT, MAX, ATM, GATA2, PPRC1, BEST4, ZFHX3, SLC2A9, CTC1, ATP8B4, HBB, HSPA4, RPA2, CFAP184, ZCCHC8, RFWD3, MAGI3, IKZF1, TRMT61B, RAB2B, SRSF9, MAGEA6, DCAF12, PABPC4, XPO7, SMC1B, PARN, HLA-DMB, DCAF4, CIMAP1A, POLN, POLI, SMC6, TEX9, PIK3CB, TERF1, STK31, RTEL1, TYMP, LONP2
Column: 11357_2023_914_MOESM1_ESM.docx-0-Prior_GWAS_2

Genes (41): ATM, DCAF4, ASB13, PROKR2, ATF7IP, ATP8B4, CEP295, ZNF208, UBE2D2, ANKDD1A, CACNA1H, CDCA4, NAF1, CSMD1, TERF2, MPHOSPH6, SMUG1, UNC80, COX6C, RFWD3, POT1, CD247, TERT, ZBTB46, PARP1, CALM1, UNC13C, TENT2, SENP7, IFNL2, SHISAL1, DCLK2, NMRK2, CARMIL1, KRTAP10-4, MAGI3, STMN3, TYMS, ACYP2, TK1, RTEL1
Column: 11357_2023_914_MOESM1_ESM.docx-1-Prior_GWAS_2

Paper: PMC10828293
